Paper: PMC13809972
Gene lists read by software from the paper's tables and supplementary files (Rummagene). Names were converted to human gene symbols, whatever the organism studied; row order is not kept.

Column: v1.xml-Table_1-Target_genes
Genes (11): ASPH, BASP1, EGFR, FOXO1, HDGF, MRTFA, NLRP3, NPC1L1, PDK1, UCHL5, WTAP

Column: v1.xml-Table_2-Target_genes
Genes (10): ACSL4, CCL5, FOXM1, ITGB1, MIS12, NR4A3, SNAI2, SPHK1, TNIP1, TXNIP

Column: v1.xml-Table_3-Target_genes
Genes (9): CDK4, KLF4, LDHA, PKM, RGN, RHOJ, RUNX1, SESN1, SLC7A11
